Gene lists read by software from the paper's tables and supplementary files (Rummagene). Names were converted to human gene symbols, whatever the organism studied; row order is not kept.

Genes (157): ABCA1 ACSL1 ADM ADORA2B AKAP12 AKR1C1 AQP9 AREG ARL5B ATP13A3 ATP1B3 ATP2B1 B3GNT5 B4GALT5 BASP1 BCAT1 BCL2A1 BTG1 C5AR1 CCL2 CCL20 CCL7 CCR1 CCRL2 CD109 CD63 CDCP1 CDK14 CLEC5A CLIC2 CRLF2 CTSL CXCL1 CXCL16 CXCL2 CXCL3 CXCL8 CYFIP1 DAPK1 DSE DUSP2 DUSP4 EAF1 EGR1 EGR3 ELL2 EMP1 EPAS1 EREG ERRFI1 FCAR FLT1 FOSL2 G0S2 GAS2L3 GJB2 GK GMFB GNA15 GPAT3 GPR84 GSTO1 H2AC8 HAVCR2 HBEGF HCAR3 HPSE IER3 IL10 IL1A IL1B IL1R1 IL1R2 IL1RN IL3RA INSIG1 IRAK2 ITGB8 JARID2 KBTBD8 KCNJ15 LACC1 LAMB3 LGALS3 MAP3K20 MAP3K8 MAPK6 MCEMP1 MET METRNL MMP19 MXD1 NAB1 NAMPT NCR3LG1 NFIL3 NR4A2 NR4A3 NRIP3 OLR1 OSM PDE4A PDE4B PGAP1 PHACTR1 PHLDA1 PLAUR PLPP3 PNP PPARG PPIF PPP1R15A PRKAG2 PRMT9 PTGES PTGS2 PTP4A1 PURB RAB8B RABGEF1 RIPK2 RIT1 SAT1 SDC2 SDC4 SERPINB2 SERPINB8 SLC16A10 SLC16A3 SLC16A6 SLC22A4 SLC25A37 SLC2A6 SLC39A8 SLC41A2 SLC43A2 SLC7A11 SMPDL3A SMS SRGN STARD4 TBC1D12 TBC1D7 THBD THBS1 TIMP1 TMCC3 TNFAIP2 TREM1 TRIB1 TRIM58 VDR VEGFA VRK2 WIPI1 WTAP ZFYVE16
Column: jciinsight-7-152186-s233.xlsx-Table_S2_3-Table_S2_3_Intersection_of_unique_coding_DEG_list_from_PBMC_and_plasma_models_n_157_related_to_Figure_2E
Caption: Supplemental table 2

Genes (67): ADGRE3 ATP8B4 CCDC125 CCL20 CEACAM1 CLEC5A CYTH1 DDX21 ELL2 ENOPH1 ERMAP FAM216A FBXL5 FCGR3B FPR3 GDI1 H4C9 HEATR3 IER3 KIF20A KLHL6 MCL1 MS4A7 MTERF3 MTMR3 NAV3 OR5M1 P2RY13 PADI2 PCCA PCED1B PEX5L PIP5K1A PIPOX PLEKHH1 PLSCR1 PPARD PRPS1 PSMA7 PSMD14 PSMD5 PUM3 REG4 RGS16 RHOH RPL39L SEC61G SHISAL2A SLBP SLC16A10 SLFN11 SPART SPOCK1 SSPN STAM2 SUDS3 SVBP TDO2 TLR1 TNPO1 TOR1A TREM1 WIPF3 ZBTB38 ZNF490 ZNF589 ZNF691
Column: jciinsight-7-152186-s233.xlsx-Table_S2_5-Table_S2_5_Unique_coding_DEG_list_from_THP-1_macrophage_model_n_98
Caption: Supplemental table 2

Genes (139): ABCA1 ACSL1 ADM ADORA2B AKAP12 AKR1C1 AQP9 AREG ARL5B ATP13A3 ATP1B3 ATP2B1 B3GNT5 B4GALT5 BASP1 BCAT1 BCL2A1 C5AR1 CCL2 CCL20 CCL7 CCR1 CCRL2 CD109 CD63 CDCP1 CDK14 CLEC5A CRLF2 CTSL CXCL1 CXCL16 CXCL2 CXCL3 CXCL8 DSE DUSP4 EGR1 EGR3 ELL2 EMP1 EREG ERRFI1 FCAR FLT1 FOSL2 G0S2 GAS2L3 GJB2 GK GMFB GNA15 GPAT3 GPR84 GSTO1 HAVCR2 HBEGF HCAR3 HPSE ID1 IER3 IL10 IL1A IL1B IL1R1 IL1R2 IL1RN IL3RA INSIG1 IRAK2 JARID2 KBTBD8 KCNJ15 LACC1 LGALS3 MAP3K8 MAPK6 MCEMP1 MET METRNL MMP19 MXD1 NAB1 NAMPT NCR3LG1 NFIL3 NR4A2 NR4A3 NRIP3 OLR1 OSM PDE4A PDE4B PGAP1 PHACTR1 PHLDA1 PLAUR PLPP3 PNP PPARG PPIF PPP1R15A PRKAG2 PRMT9 PTGES PTGS2 PTP4A1 RAB8B RABGEF1 RIPK2 RIT1 SAT1 SDC2 SDC4 SERPINB2 SERPINB8 SLC16A10 SLC16A6 SLC22A4 SLC25A37 SLC39A8 SLC43A2 SLC7A11 SMPDL3A SMS SRGN STARD4 TBC1D12 TBC1D7 THBD THBS1 TIMP1 TREM1 TRIB1 TRIM58 VDR VEGFA WIPI1 WTAP
Column: jciinsight-7-152186-s238.xlsx-Table_S7_1-Table_S7_1_Genes_in_input_gene_set_1_n_138_downregulated
Caption: Supplemental table 7

Genes (115): ANKRD10 ARL2BP ATP13A1 ATP5F1D ATXN2L BABAM1 BORCS5 BRD3 C12orf76 CCDC97 CEP104 CHCHD10 CHTOP CNOT3 COMMD9 CRABP1 CSF3R DCPS DCTN3 DENND5B DNM3 DOP1B DPM3 EEF2KMT EEFSEC EFEMP2 EHMT1 FAM168A FAM174C FAM78A FBXW5 FRMD4A GALNS GPS2 GRAMD1B H4C16 HECTD3 HLA-A HLA-B HLA-C HLA-G ID1 JMY KIAA2013 KL LHX2 LMLN LRG1 MAP10 MARK2 MATK MFGE8 MID2 MOB3C MSI2 MYEF2 NFAM1 NFKBIE NR2F2 NRN1 OGDH ORAI3 OXA1L PBLD PCDHB5 PDK2 PDK3 PEF1 PHC1 POM121 PPP2R3A PRCC PTGDS R3HDM2 RAB38 RANBP2 RASSF5 RBPMS RPP21 RSPO3 SGSH SH3BP2 SHARPIN SLC26A2 SLC37A1 SLC48A1 SLCO3A1 SMAD6 SMG9 SNRPC SNX33 SPAG5 SUPT7L SWSAP1 TADA2B TBC1D2 TGFBR3 TMEM115 TMEM219 TMEM41A TMUB1 TPCN1 TTLL11 TTYH3 USP54 USP7 VAC14 VANGL1 VCF1 YJU2B ZFYVE21 ZNF35 ZNF398 ZNF516 ZNF829
Column: jciinsight-7-152186-s238.xlsx-Table_S7_2-Table_S7_2_Genes_in_input_gene_set_2_n_163_upregulated
Caption: Supplemental table 7

Genes (1047): AAAS ABCA1 ABCC5 ABCG1 ACADVL ACAP1 ACIN1 ACSL1 ACSL3 ADAM28 ADCY7 ADIPOR1 ADM ADNP2 ADORA2B AGO2 AHNAK AHSP AKAP12 AKAP5 AKR1C1 ALAS2 ALG13 ANAPC7 ANKZF1 AP1S3 AP3M2 APAF1 APEH APOBEC3A APOBR AQP9 ARAP1 AREG ARF4 ARFGAP3 ARFRP1 ARGLU1 ARHGAP25 ARHGAP26 ARHGAP27 ARHGAP32 ARHGAP4 ARHGEF1 ARHGEF10L ARHGEF18 ARID5A ARL2 ARL4A ARL5B ARL6IP1 ARPP19 ARRDC2 ARRDC3 ARRDC5 ASCC2 ASXL1 ATF3 ATF4 ATF6B ATG16L2 ATP13A3 ATP1B3 ATP23 ATP2B1 ATP5MGL ATPSCKMT ATXN1 AUTS2 AZIN1 B3GALNT1 B3GNT2 B3GNT5 B4GALT5 BACH2 BAG1 BASP1 BCAS2 BCAT1 BCL2A1 BCL2L1 BCL2L11 BCL7B BCORL1 BDH1 BEX4 BHLHE40 BICD2 BIRC2 BLOC1S2 BLTP3B BLVRB BNIP3L BPGM BRI3BP BRMS1L BTG3 BTN3A3 BUD31 BZW1 C1D C2CD2 C2orf68 C5AR1 C5AR2 C9orf78 CA1 CABIN1 CAD CALHM2 CAMTA2 CAPN3 CAPRIN1 CARD19 CARMIL2 CASP3 CBX1 CBX7 CC2D1B CCDC12 CCDC125 CCDC136 CCDC61 CCDC88B CCL2 CCL20 CCL7 CCND3 CCNL1 CCR1 CCRL2 CD109 CD24 CD58 CD63 CD69 CD72 CD80 CD83 CDC25B CDC42SE2 CDCP1 CDK10 CDK14 CDK17 CDKN1A CEBPZ CEMIP2 CEP290 CEP70 CFAP298 CGRRF1 CHD1 CHD7 CHKA CHMP1B CHMP2B CHMP3 CHMP6 CHMP7 CHPT1 CHRAC1 CHRNE CIB1 CIRSR CISD2 CKS2 CLDND1 CLEC2B CLEC5A CLIC2 CLK1 CLK2 CLN8 CNBD2 CNDP2 CNN3 CNOT6L CNTRL COA5 COG4 COPB1 COPS2 COPS8 COQ10B COX7B CPEB2 CPEB4 CR2 CREB5 CREM CRLF2 CRY1 CSAD CSK CSRNP1 CSRNP2 CTBP1 CTH CTNNB1 CTSL CUL7 CXCL1 CXCL16 CXCL2 CXCL3 CXCL8 CXCR4 CXXC5 CYBC1 CYCS CYFIP1 CYP51A1 CYTH1 CYTH4 DAPK1 DBF4 DCAF12 DCAF6 DCTN4 DCTN6 DCUN1D1 DCUN1D4 DDIT3 DDIT4 DDX21 DDX23 DDX3Y DENND4A DENND4B DEPDC5 DGKZ DHCR7 DHODH DHRS4L2 DHX40 DHX58 DLG4 DMAP1 DMTN DNAJA3 DNAJB1 DNAJB2 DNAJB5 DNAJB9 DNAJC11 DNTTIP2 DPM1 DRC9 DSE DTX1 DUSP10 DUSP14 DUSP16 DUSP2 DUSP4 EAF1 EEIG2 EGR1 EGR2 EGR3 EHD4 EIF1AY EIF2AK3 EIF3J EIF5 ELF1 ELL2 ELOC EMC7 EMD EML4 EMP1 ENC1 ENTPD6 ENTR1 EPAS1 EPB42 EREG ERO1B ERRFI1 ESCO1 ETF1 ETV5 EXOC4 EZH2 EZR FABP5 FAM156A FAM193B FAM50A FAM53C FBXO33 FBXO34 FBXO7 FCAR FCRL2 FECH FEM1C FGD2 FGD3 FLACC1 FLT1 FNIP1 FOSB FOSL1 FOSL2 FOXO3 FURIN FYTTD1 G0S2 GAB2 GABARAPL1 GABBR1 GABPB1 GADD45B GAK GALNS GALNT3 GART GAS2L3 GATA1 GFPT1 GIMAP2 GIMAP4 GIMAP6 GIMAP8 GINM1 GJB2 GK GLE1 GLRX5 GLUL GMFB GMIP GNA12 GNA13 GNA15 GNAI3 GOLGA3 GOLGA8O GOLGA8Q GOLGA8R GOLGA8T GPAA1 GPAT3 GPBP1 GPCPD1 GPR132 GPR183 GPR84 GPRIN3 GPX3 GSDMB GSDMD GSPT1 GSTO1 GTF2B GTPBP1 GUK1 GYPA GYPB GYPC GZF1 H1-0 H1-10 H1-2 H2AC11 H2AC12 H2AC21 H2AC4 H2AC8 H2AX H2BC13 H2BC26 H2BC3 H2BC5 H3-3B H3-5 H3C3 H4C1 H4C12 H4C4 H4C6 H4C9 HAUS6 HAVCR2 HBA1 HBA2 HBB HBD HBEGF HBM HBP1 HCAR2 HCAR3 HECTD3 HEXIM1 HHEX HIF1A HIVEP2 HK2 HK3 HLA-DQB3 HMGB3 HMGCS1 HMGN3 HMOX2 HNRNPUL2 HOMER1 HP1BP3 HPSE HSP90B1 HSPA13 HSPA5 HSPE1 HSPE1-MOB4 HSPH1 HTRA4 HYCC1 ICOS ICOSLG IDI1 IDUA IER3 IFFO1 IFIT1B IFNGR1 IFNGR2 IFRD1 IFT172 IFT57 IKBKE IL10 IL1A IL1B IL1R1 IL1R2 IL1RN IL3RA IMPDH1 ING4 INO80E INPP5A INPP5D INPPL1 INSIG1 INTS1 INTS3 IPMK IPO13 IRAK2 IRF2 IRS2 ISCA1 ITGA5 ITGB8 ITPR2 ITPRIP IVD IVNS1ABP JAML JARID2 JMJD1C JMJD4 JMJD6 JMY JOSD1 JUN JUND KBTBD2 KBTBD8 KCNJ15 KCTD20 KDM6B KDM7A KIF18A KIF1C KLF5 KLHL15 KLHL24 KMT2E KNOP1 KPNA2 KSR1 KYAT1 LACC1 LAMTOR3 LAMTOR5 LAPTM4A LARS1 LDHA LGALS3 LGMN LIG1 LIN37 LIPN LITAF LMBR1 LMNA LONRF3 LPIN1 LRP1 LRSAM1 LTB LTBP3 LTF LUZP1 LYPD3 LYSMD3 MACO1 MALT1 MAP2K2 MAP2K3 MAP3K12 MAP3K2 MAP3K8 MAP4K1 MAP4K3 MAPK1IP1L MAPK6 MAPK8 MAPKAPK2 MARCHF3 MARCHF8 MAST3 MBIP MCEMP1 MCM3AP MCTP2 MED16 MED22 MEF2C MEF2D MET METRNL MICAL1 MIER1 MIMS2 MISO1 MLKL MMACHC MMP19 MOB4 MORF4L2 MRPL39 MRPL47 MRPS5 MRTFA MSL1 MTCL2 MTHFD1L MTMR6 MTOR MXD1 MXI1 MXRA7 MYBBP1A MYEF2 MZB1 NAA50 NAB1 NADK NAMPT NARS1 NAT9 NBPF11 NBPF14 NBPF9 NCF1 NCF4 NCR3LG1 NCS1 NDRG1 NDUFV2 NDUFV3 NECTIN2 NECTIN3 NEURL4 NFE2L2 NFIL3 NFKBID NINJ1 NMD3 NME8 NOCT NOL4L NPM1 NR1D2 NR3C1 NR4A1 NR4A2 NR4A3 NRAS NRIP1 NRIP3 NT5C3A NUDT4 NUP50 NUP54 NUP93 NXT1 OASL OAT OCIAD2 ODF2 OLR1 OPTN OSBPL5 OSER1 OSGIN2 OSM OXSR1 P2RX5 P2RY1 P3H1 PAQR3 PARVG PAX5 PBRM1 PCNA PCSK5 PDE3B PDE4A PDE4B PDE4D PECR PFDN1 PFKFB3 PFKL PGAP1 PGRMC2 PHACTR1 PHF1 PHLDA1 PHOSPHO1 PI4K2A PIGA PIK3CA PIK3CD PIK3R1 PIN4 PIP4K2B PITHD1 PLAA PLAUR PLEK2 PLIN2 PLK2 PLK3 PLPP3 PLXNB2 PMAIP1 PMEPA1 PMP22 PMVK PNN PNP PNPLA8 POLB POLE POLR3D POMGNT1 POP5 POU2F2 PPARG PPIF PPIL4 PPM1F PPM1M PPP1CB PPP1R12B PPP1R12C PPP1R15A PPP1R16B PPP1R2B PPP1R3B PPP1R9B PRAM1 PRDM15 PRKAG2 PRKCI PRMT9 PRNP PRR12 PRXL2C PSD4 PSMC1 PSME3IP1 PSME4 PSTPIP1 PTBP2 PTGES PTGES2 PTGS2 PTP4A1 PTPN22 PTPN23 PTPN7 PTS PYGO2 R3HDM4 RAB1A RAB22A RAB2A RAB2B RAB30 RAB5A RAB7B RAB8B RABGEF1 RABL2A RAD52 RADX RALA RALGDS RAMAC RANBP2 RANBP9 RAP2C RASA4 RASGEF1B RASGRP3 RB1CC1 RBCK1 RBM19 RBM26 RBM38 RBM6 RCSD1 REL REXO4 RGCC RGPD3 RGS1 RGS13 RGS14 RHBDD2 RIC8B RICTOR RILP RIOK3 RIPK2 RIPOR2 RIT1 RLF RLIG1 RLIM RNASEH2A RNF10 RNF103 RNF11 RNF139 RNF182 RNF19A RNF19B RNF44 RNF7 RNMT RPL22L1 RPS25 RPS6KA1 RPS6KA4 RRBP1 RRM2B RRP1B RSL24D1 RUNDC3A RYBP SAMD8 SAMSN1 SAP30L SAT1 SBDS SC5D SCML1 SCN7A SDC2 SDC4 SDE2 SEC14L2 SEC24B SEC61G SEC62 SELENBP1 SELENOI SELENOK SEMA4B SEMA6B SEMA7A SEPTIN1 SERINC1 SERPINB10 SERPINB2 SERPINB8 SERPINE1 SERTAD1 SESN3 SETD9 SFXN5 SGK1 SGSM3 SH2D1A SHFL SIAH2 SIK1 SKI SKIL SLC12A7 SLC15A2 SLC16A1 SLC16A10 SLC16A6 SLC22A4 SLC25A22 SLC25A32 SLC25A33 SLC25A36 SLC25A37 SLC25A39 SLC27A3 SLC2A1 SLC2A14 SLC2A3 SLC2A6 SLC30A4-AS1 SLC35E2B SLC38A10 SLC39A11 SLC39A8 SLC3A2 SLC41A2 SLC43A2 SLC4A1 SLC5A6 SLC6A8 SLC7A11 SLC7A5 SLFN12 SLU7 SLX4 SMAD7 SMPDL3A SMS SMURF1 SNAI1 SNAPC1 SNRNP70 SNX19 SNX29 SNX30 SNX9 SP140L SPAG9 SPECC1 SPPL2B SPSB1 SPTY2D1 SQSTM1 SRGN SRRM2 SRSF3 SRSF7 ST3GAL5 ST6GALNAC4 STAB1 STAC3 STAMBP STARD4 STARD5 STAT2 STIL STK32C STK38 STK4 STMN3 STRADB STRAP STX10 STX16 STX7 STYXL1 SUB1 SUCO SUGP1 SUPV3L1 SYAP1 TAF1 TAGLN TAMALIN TANK TAOK2 TAX1BP1 TBC1D10C TBC1D12 TBC1D15 TBC1D22B TBC1D3E TBC1D3L TBC1D7 TBCEL TCAF2 TCF25 TCHP TCIRG1 TCL1A TCP11L2 TDG TENT2 TENT4B TENT5C TESC TEX30 TFAP4 TFDP1 TFRC TGIF1 THBD THBS1 THOC2 TIMP1 TIPARP TLE3 TM2D2 TMA16 TMEM126A TMEM150B TMEM38B TMEM41B TMEM52B TMEM63B TMEM88 TMOD1 TNFAIP2 TNFAIP3 TNFRSF11A TNFRSF14 TNFSF14 TNFSF8 TOM1L2 TOMM20 TRA2B TRAF3IP3 TRAPPC12 TRAPPC4 TREM1 TRIB1 TRIM14 TRIM22 TRIM41 TRIM44 TRIM58 TRMT1 TRMT6 TRRAP TSC22D2 TSPAN32 TSPAN5 TSPYL2 TTC31 TTLL3 TUBB4B TUBGCP6 TULP4 TWF1 TXNDC11 TXNDC16 U2AF1 UAP1 UBA2 UBAP1 UBE2A UBE2B UBE2D3 UBE2E2 UBE2H UBXN11 UBXN2A UBXN6 UFM1 UPF3A UPP1 URB1 USP12 USP20 USP36 USPL1 UTP3 UTY VAMP3 VAPA VDR VEGFA VPS26A VPS72 VRK2 VTI1A WASHC1 WBP11 WDR47 WDR48 WIPI1 WLS WTAP WWP2 YBX3 YES1 YIPF5 YOD1 YPEL5 ZBTB10 ZBTB21 ZBTB43 ZC3H4 ZCCHC10 ZDBF2 ZEB1 ZFAND2A ZFAND6 ZFP62 ZFY ZFYVE16 ZFYVE19 ZMIZ1 ZMYM5 ZNF10 ZNF208 ZNF223 ZNF326 ZNF331 ZNF410 ZNF439 ZNF546 ZNF573 ZNF609 ZNF623 ZNF644 ZNF700 ZNF710 ZNF717 ZNF76 ZNF791 ZNF831 ZNF862 ZRANB1 ZRSR2 ZUP1
Column: jciinsight-7-152186-s232.xlsx-Table_S1_1-Unnamed_1
Caption: Supplemental table 1

Genes (558): ABCA1 ABHD17C ABTB3 ACER3 ACOT9 ACSL1 ACSL4 ACSL5 ADA ADAM17 ADAM9 ADGRE2 ADM ADORA2B AHRR AK4 AKAP12 AKAP19 AKR1C1 ALCAM ALDH1A2 ANKRD9 ANPEP ANXA2 ANXA5 APLP2 APOO AQP9 AREG ARHGAP18 ARHGAP6 ARL5B ARL8B ARRDC4 ASAH1 ASAP1 ASPH ATP13A3 ATP1B3 ATP2B1 ATP6V1B2 ATP6V1C1 ATP8B4 B3GNT5 B4GALT5 BASP1 BCAT1 BCL2A1 BID BMP6 BTBD3 BTG1 C11orf96 C3 C3AR1 C5AR1 C9orf72 CA13 CA2 CALD1 CARD16 CARD6 CASP1 CAVIN2 CCDC71L CCDC88A CCL2 CCL20 CCL24 CCL4 CCL7 CCR1 CCRL2 CD109 CD14 CD163 CD226 CD59 CD63 CD86 CD9 CD93 CDCP1 CDK1 CDK14 CDKN2B CEBPB CEMIP CHD2 CHST15 CHST2 CHST7 CHTOP CLEC12A CLEC4E CLEC5A CLEC7A CLIC2 CLIC4 CLU CMSS1 COL1A1 CORO1C COXFA4L3 CPD CRADD CREG1 CRLF2 CSF2 CSF2RA CSTA CTNNA1 CTSL CTTN CXCL1 CXCL16 CXCL2 CXCL3 CXCL5 CXCL6 CXCL8 CYBB CYFIP1 CYP1B1 CYRIA DAB2 DAPK1 DDX60L DHRS9 DIAPH2 DMXL2 DNER DOCK4 DOCK5 DOK3 DOT1L DRAM1 DSE DSG2 DUSP1 DUSP2 DUSP4 DUSP5 DUSP6 DZANK1 EAF1 EDNRB EGR1 EGR3 EHD1 ELL2 ELOVL7 EMILIN2 EMP1 ENG EPAS1 EPB41L3 EPM2AIP1 EPS8 ERCC1 EREG ERN1 ERRFI1 ETS2 F13A1 F3 FABP4 FAH FAM20C FCAR FCER1G FCRL4 FFAR2 FGR FLT1 FMNL2 FNDC3A FNDC3B FNIP2 FNTA FOSL2 FPR2 FTH1 G0S2 GAS2L3 GEM GGTA1 GJA3 GJB2 GK GK3 GLA GMFB GNA15 GNG11 GNS GPAT3 GPR84 GREM1 GSAP GSDME GSTO1 H2AC8 H2BC21 H3C10 HAVCR2 HBEGF HCAR3 HCK HEY1 HIP1 HNMT HOMER3 HPSE HS3ST3B1 ICAM1 IER3 IFI30 IFI44 IFI44L IFIT1 IFIT3 IKZF3 IL10 IL13RA1 IL1A IL1B IL1R1 IL1R2 IL1RN IL24 IL36G IL3RA IL6 INAFM2 INHBA INPP1 INSIG1 IRAK2 IRAK3 IRGQ ITGA2 ITGAM ITGAX ITGB3 ITGB8 ITPRIPL2 JAKMIP2 JARID2 KANK1 KBTBD8 KCNJ15 KCNJ2 KCNN4 KLF4 KMO KYNU LACC1 LAMB3 LAMP2 LATS2 LCN2 LEPROT LGALS3 LHFPL2 LILRB2 LIMS1 LMO2 LPL LRP12 LRRC59 LRRN3 LY6K LYN LYZ MAD1L1 MAFB MAFF MAMLD1 MAP3K20 MAP3K7CL MAP3K8 MAPK6 MARCKS MCEMP1 MCTP1 ME1 MEIKIN MEIS1 MET METRNL MFAP3L MFSD2A MGAM MGLL MGST1 MICAL2 MITF MLH3 MMP1 MMP19 MMP9 MN1 MPEG1 MPP1 MPZL1 MROH1 MS4A14 MS4A4A MS4A7 MSC MT-ND2 MT-ND6 MT1E MT1H MT1X MT2A MTF1 MTHFD2L MTMR11 MXD1 MYLK MYO10 MYOF NAB1 NAMPT NASP NBN NCEH1 NCF2 NCR3LG1 NFIL3 NIBAN2 NLRP3 NOTCH2 NPL NQO1 NR4A2 NR4A3 NRGN NRIP3 NRP1 NT5E NUMB OGFRL1 OLR1 OSM P2RX4 P2RX7 PANX1 PAPSS2 PCTP PDE4A PDE4B PDE4DIP PDGFC PEA15 PF4V1 PGAP1 PHACTR1 PHLDA1 PHLDA2 PICALM PID1 PIK3AP1 PIK3R5 PILRA PITPNA PLA2G7 PLAUR PLEK PLPP3 PLPP6 PLXDC2 PNP PPARD PPARG PPBP PPIF PPP1R15A PRKAG2 PRKAR2B PRMT9 PSD3 PSEN1 PSTPIP2 PTGER2 PTGES PTGS1 PTGS2 PTP4A1 PTPN12 PTPRE PTPRO PTX3 PURB QKI RAB13 RAB20 RAB31 RAB8B RABGEF1 RAPH1 RBM15 RBM33 RBM47 RGS18 RHOBTB3 RHOU RIN2 RIPK2 RIT1 RNF144B RNF213 RP2 RPS24 RTN1 S100A12 S100A8 S100A9 S1PR3 SAMD9L SASH1 SAT1 SAV1 SCG5 SDC2 SDC4 SEC24A SEC24D SEMA3C SEPTIN10 SERPINA1 SERPINB2 SERPINB8 SERPINB9 SESTD1 SGMS1 SGMS2 SGPP2 SH2B3 SHTN1 SIPA1L2 SIRPA SKAP2 SLAMF7 SLC11A1 SLC12A6 SLC15A3 SLC16A10 SLC16A3 SLC16A6 SLC22A1 SLC22A4 SLC25A13 SLC25A37 SLC2A6 SLC30A1 SLC31A1 SLC31A2 SLC35F5 SLC39A8 SLC41A2 SLC43A2 SLC43A3 SLC44A1 SLC6A6 SLC7A11 SLC7A7 SLCO4A1 SMPDL3A SMS SNX8 SOD2 SOWAHC SPARC SPCS3 SPHK1 SPINK1 SPRED1 SPRED2 SPRY2 SPX SRC SRGAP1 SRGN ST3GAL6 STARD4 SUSD1 SYNJ2 TBC1D12 TBC1D7 TBC1D8 TBXAS1 TCEAL9 TCF7L2 TFEC TFPI TFPI2 TGFBI THAP2 THAP4 THBD THBS1 TIMP1 TJP2 TKTL1 TLR2 TLR4 TMCC3 TMED5 TMEFF2 TMEM158 TMEM273 TMEM45B TNF TNFAIP2 TNFAIP6 TNFRSF1B TNFSF15 TNS3 TP53INP2 TPM4 TREM1 TREML1 TRIB1 TRIM36 TRIM58 TRPS1 TSC22D1 TSPAN13 TUBB1 TUBB6 TYROBP UBE2D1 UBE2J1 USP15 VCAN VDR VEGFA VMO1 VPS37B VPS37C VRK2 WDFY3 WIPI1 WNT5A WTAP XAF1 YKT6 ZBTB24 ZC3H12C ZEB2 ZFYVE16 ZMIZ1 ZNF165 ZNF697 ZNF804A
Column: jciinsight-7-152186-s232.xlsx-Table_S1_2-Unnamed_1
Caption: Supplemental table 1

Paper: PMC8986072 (part 2 of 2)
